Paper: PMC8566729 (part 4 of 8)
Gene lists read by software from the paper's tables and supplementary files (Rummagene). Names were converted to human gene symbols, whatever the organism studied; row order is not kept.

Column: Table_8.xlsx-hsa-miR-195-5p-72_Autism_risk_genes
Caption: (Supplementary Materials 7–9), and miR-92a-3p has the most target ASD risk genes (Table 1, **Supplementary Material 8**)  Click here for additional data file
Genes (72): AGO2, ITPR1, SLC7A5, CDK8, RNF38, APP, NCKAP1, PAK2, DDX3X, KLC2, MBD1, JARID2, BTRC, ZBTB16, RASSF5, MYO5A, USP15, CUL3, SSRP1, PAFAH1B2, CSDE1, PRICKLE2, PAFAH1B1, UBE3C, SRPRA, DMPK, SMURF1, LRPPRC, MBD4, TBL1XR1, SPTBN1, KANK1, AGO4, WNK3, CSNK1E, TAOK1, ADORA3, CASK, EXT1, ARHGAP32, UBE2H, SLC9A6, OCRL, MTHFR, MECP2, RPL10, DCTN5, AFF4, RPS6KA3, GSK3B, PDCD1, TNRC6B, RALGAPB, CGNL1, DLGAP3, RNPS1, RIMS3, OGT, NEGR1, CCDC88C, AGO1, KATNAL1, UBN2, SUPT16H, SKI, SETD1B, SLC25A12, SIK1, TET3, MIB1, BCL2, ASH1L

Column: Table_8.xlsx-hsa-miR-199a-5p-166_Validated_target_genes_of_hsa-miR-199a-5p_in_miRTarbase
Caption: (Supplementary Materials 7–9), and miR-92a-3p has the most target ASD risk genes (Table 1, **Supplementary Material 8**)  Click here for additional data file
Genes (164): PDE11A, PLEKHG2, GM2A, HSPA5, QSOX1, ZBTB37, PLXND1, CDH1, PLGRKT, VASP, PSG3, AKAP17A, SIRT1, RNF11, DDR1, ZNF584, LAX1, RCC1, LDLR, SMAD4, WNT2, SLC38A2, CTSC, CAV1, WNK1, SESN2, NAA15, ZNF195, COL19A1, EZH2, EDN1, ZNF440, ZNF791, ZNF215, SMARCA2, GSK3B, SLC8A1, KL, CCN2, FZD6, TGFBR1, TFDP2, TGFB2, LIN7A, JUNB, SOX9, RER1, C1orf226, TMEM54, ITGA3, MECP2, PSG11, CRIPT, SNRNP48, NAB2, KRAS, HK2, TRIM10, PDE4D, PTGS2, ETS1, POLR2F, SMAD3, DDX19B, ZNF846, JAG1, LIF, TMOD2, CSGALNACT1, PIAS3, TNFRSF13C, ZNF625, MAP3K11, OSCP1, CDKN1C, VPS53, PTCD2, VEGFA, ERBB2, ATF6, CCR7, ERBB3, ZNF772, TBC1D21, MAFB, ETS2, NDUFS2, RUSF1, ZNF117, CENPO, PSAPL1, PLPP4, GATA6, CHCHD4, DRAM1, SETD2, TSC22D1, DDI2, RAB21, SNAI1, CDH2, CDK9, XRRA1, RND1, COX15, PIK3CD, PODXL, UNG, E2F3, SULT1E1, ZNF611, TUBG1, ZNF394, ZFP1, A2ML1, ABCC1, DYNAP, DNAJA4, DDHD1, NFKB1, GPR78, ZDHHC9, MED6, SNTB1, ZNF415, EXTL3, SLC27A1, SLC26A2, NECTIN1, APOE, ACVR1B, OXSR1, CD44, MAP3K9, ZNF544, ZNF525, AGTRAP, MAP4K3, BECN1, PANK3, HIF1A, ERN1, PIN1, RNF115, CSNK2A1, PSMD9, VAV3, ZNF844, CHRFAM7A, IKBKB, POLA2, FZD4, CCNL1, ZNF669, RIC8A, CLTC, ZNF468, PAX8, ARHGAP12, DDX3X, SNAP25, CEP120, SERPINH1, SLC16A10

Column: Table_8.xlsx-hsa-miR-199a-5p-12_Autism_risk_genes
Caption: (Supplementary Materials 7–9), and miR-92a-3p has the most target ASD risk genes (Table 1, **Supplementary Material 8**)  Click here for additional data file
Genes (12): CSNK2A1, MECP2, SMAD4, SMARCA2, GSK3B, SETD2, POLA2, NAA15, DDX3X, LDLR, SNAP25, CD44

Column: Table_8.xlsx-hsa-miR-199b-5p-111_Validated_target_genes_of_hsa-miR-199b-5p_in_miRTarbase
Caption: (Supplementary Materials 7–9), and miR-92a-3p has the most target ASD risk genes (Table 1, **Supplementary Material 8**)  Click here for additional data file
Genes (109): TRIM10, SETD2, DDHD1, E2F3, CDK9, ZNF215, SIRT1, ZDHHC9, PODXL, TFDP2, ZNF846, VAV3, TSC22D1, JUNB, ZNF394, ZNF525, CHCHD4, SNAP25, PIN1, CENPO, KIT, PSG3, ZNF468, OXSR1, TUBG1, ZNF772, ZNF844, LAMC2, ZNF611, EXTL3, SET, NAA15, TMOD2, ZNF584, ZNF544, PLGRKT, RUSF1, SLC8A1, GRB10, DYNAP, ZNF625, PLPP4, JAG1, POLR2F, ZNF195, MAP3K9, AKAP17A, PSAPL1, A2ML1, ZNF669, HES1, CRIPT, HIF1A, PSG11, POLA2, ABCC1, CSGALNACT1, VPS53, CEP120, SESN2, PDE11A, LIF, RCC1, VASP, PANK3, ITGA3, ZNF791, SNRNP48, XRRA1, CCNL1, RER1, NDUFS2, GM2A, DDI2, PLEKHG2, RNF11, SLC26A2, PAX8, NLK, QSOX1, RIC8A, CSNK2A1, LAX1, PLXND1, SLC38A2, SLC16A10, DDX19B, ZNF440, COL19A1, SNTB1, NAB2, TAF9B, COX15, DDR1, RNF115, PTCD2, AGTRAP, ERBB2, C1orf226, CHRFAM7A, DDX3X, ZNF117, GATA6, ZBTB37, ZFP1, TNFRSF13C, SERPINH1, TBC1D21, ZNF415

Column: Table_8.xlsx-hsa-miR-199b-5p-8_Autism_risk_genes
Caption: (Supplementary Materials 7–9), and miR-92a-3p has the most target ASD risk genes (Table 1, **Supplementary Material 8**)  Click here for additional data file
Genes (8): POLA2, SET, NAA15, SETD2, KIT, CSNK2A1, SNAP25, DDX3X

Column: Table_8.xlsx-hsa-miR-19b-3p-714_Validated_target_genes_of_hsa-miR-19b-3p_in_miRTarbase
Caption: (Supplementary Materials 7–9), and miR-92a-3p has the most target ASD risk genes (Table 1, **Supplementary Material 8**)  Click here for additional data file
Genes (708): GNPTAB, ADGRL2, WDR33, PURG, RASSF5, FBXO28, LDLR, STK4, TENT5A, EPC1, CBY1, NICN1, HIC1, CHEK1, TGIF1, PATL1, RAB21, TBC1D4, KLHDC2, ACBD5, ENPP4, PLXNC1, TNFRSF11A, E2F8, CREB1, SOX4, RAB18, SGTB, FBXO48, HIF1AN, IFITM1, MB21D2, SMAD4, DLG5, REEP3, KLHL42, CENPN, ATM, GRK4, GRSF1, YY1, SESN3, MAVS, TXLNG, MCC, BAHD1, KLHL21, HHEX, SFTPA1, MALT1, RASA1, DNMT1, STX6, ABCA2, TMTC1, WBP2, MSMO1, MBD3, SLC6A8, HMGCS1, IDNK, CTR9, HNRNPUL1, NACC2, DERL1, SATB1, SEC61A1, ZFHX4, NFIB, ATG16L1, SPTY2D1, WNT10A, ARHGEF26, SNX17, ALG1, SMARCA2, PLEKHF2, PFN1, OCRL, DEPDC1, ATG5, ARHGAP12, MAPRE3, PRKN, TLR2, SMOC1, ZNF721, FNDC3A, ZNF423, CD2AP, TCF4, ADSS2, BRWD3, EIF4E2, GAK, MRTFB, MIGA2, BACE1, DSEL, KIF13A, STX12, ATXN1, TMEM64, ATP6V1C1, GSKIP, RPS4Y1, CCNT2, NUS1, RNF11, COX10, INO80, PFN2, BCL7B, ARPP19, PIK3R3, EIF3L, DUT, XYLT2, ALAD, PIWIL4, PTP4A1, BCL7A, ELOVL4, SACK1D, RNF167, ARHGAP1, CASQ1, ANKRD50, ARL8A, MAP3K1, MTMR12, ZMYM2, PABPC4L, ANKIB1, SLC38A2, KHDC4, GRB10, ABHD14B, FAT3, WNT7B, AZIN1, PTPRB, CPPED1, EXOC7, YTHDC1, PRR14L, DSN1, CNOT7, FYCO1, BTBD3, SRSF7, NUP54, KATNAL1, MPHOSPH9, BRWD1, ACSL4, EIF4A2, MEF2D, TRIM2, FYRD1, BCL3, PPARA, ZNF772, ARHGAP11A, CEP43, SESTD1, RBM25, RBM38, ARPIN, CIT, CLVS2, CCDC137, BMPR2, DEF8, OTUD4, SMG1, NF1, WDR1, ESRRB, LTN1, SLC48A1, POLI, CFL2, MLEC, MID1IP1, KMT5B, LONRF1, CA13, DCAF8, SEC63, PSG4, NACC1, DHX40, WASL, FRS2, SMCR8, NR3C1, MED28, DDX3Y, MBNL3, TSC22D3, DCP2, RRAS2, MECP2, CREB3L2, CGN, REM1, ITGA2, HADHB, SEL1L, CGAS, CNOT4, HOXA5, TMEM45A, TAF4, MYCN, HIPK1, TENT2, KLHL20, GDNF, SLC25A12, DAD1, USP8, HARS1, RNF145, ELL2, STK38, CBX7, MMGT1, RDH11, PITX1, PALM2AKAP2, SLC44A1, TNKS, COQ10B, ZNF521, ATPAF1, CAMTA1, RAPGEF2, RORA, AP2B1, MBD4, CCND2, ZNF367, CCSER2, ENPP5, LZIC, WEE1, KPNA6, PPP6R2, RELCH, TNFRSF1B, EHD1, CAPRIN2, IKZF1, SLC4A7, MTHFD1, NDFIP1, ZNF644, PRKAA1, MTMR6, LRP8, DCUN1D3, SPTSSA, PKM, HNRNPA1, ZBTB4, SEPHS2, ZNF618, THBS1, VPS37A, CEP350, HBP1, STOX2, RAPGEF6, G3BP2, TENT5C, RNASE1, CEP55, DIP2A, ZFYVE26, USP13, ANKRD52, PTPN4, ARHGEF28, CCNA2, EOGT, MCRIP2, POGZ, SDE2, ZMAT3, ARAP2, WNK3, SPART, MIER1, NFIA, RBM20, MYLIP, FOXP1, ZMYND11, CHD9, ADRM1, DCAF7, SLC27A1, BEND3, PCDH10, NDEL1, CBX5, MACIR, WDR26, NAPB, RPA2, AHDC1, STAT5B, HDAC4, BAMBI, PLAU, MAP3K9, HECW2, USP37, UBN2, FBXO10, EPN2, WDFY2, TGFBR2, NUTF2, ELMOD2, NRBF2, ZNF217, MTUS1, ZBTB47, WAC, SOCS4, PHF13, RAB8B, BCL2L11, PHAF1, NCKAP5, ODF4, KCTD20, ATXN7L1, SPATA2, UBE2D3, MXD1, BRD9, TMOD3, TBC1D13, FZD6, CERCAM, ABHD17C, TRIM33, MFF, MBNL1, FBLIM1, ZNF567, RAN, SLC30A7, SWT1, HOXC8, AMMECR1L, PDRG1, MRPL19, ROR1, RAPGEF4, PSMD9, TTC9C, SOX6, CHERP, MAPK14, MBOAT7, RHEBL1, ANKRD10, PDE4A, ZFAND5, TBC1D25, TGFB1, TMEM9B, ZNF526, FAS, CYP19A1, ZFYVE9, THOP1, SCD, KCTD10, PAICS, ZBTB7B, ZNF154, EEIG1, JARID2, VPS26C, NDRG1, SNAPIN, WDR20, ZIC5, EPS15, BTN2A2, SF3B3, NKAPD1, SAMD8, SEC23B, KAT2A, KAT2B, PALLD, PIGS, CLIC4, PTEN, TMEM138, PTCD2, CAMSAP2, CLIP1, TRAK2, ZDHHC18, MAP2K3, CALM1, PTBP2, SLC35D1, H4C15, KLHL3, SEL1L3, GCM1, MOB1B, TPRG1L, IMPDH1, FOXQ1, AFTPH, RRAGD, CPD, LCLAT1, KLHL11, LPGAT1, ARID4B, TNRC6A, KICS2, RAP1B, ADIPOR2, MREG, C6orf132, DNAJA2, ZNF544, MYBL2, RASSF2, AGPAT5, PDZD11, SLAIN1, S1PR2, RPAP2, PRUNE2, DGKH, RAF1, CREBL2, MLLT10, C5orf24, TMBIM6, RIMOC1, PHLDA3, DAAM2, ACVR1, SERINC3, ATG2B, BMP3, DCBLD2, SLC12A7, SLC46A1, DCC, TNFRSF12A, GINS1, CREBRF, RACGAP1, ATP6V0E1, DYNC1LI2, DMXL2, WBP1L, KCNJ2, CSNK2A1, GATAD2B, ZNF134, MED12L, GET3, ANKRD12, ESR1, TOM1L2, ZNF417, SYBU, LIN9, RAB1A, ARMC8, ZNF138, MACF1, MBNL2, UBL3, SON, VPS4B, RBBP8, ATF2, PTPRG, NUFIP2, FXR1, CAB39, SH3KBP1, CEMIP2, FKBP15, MAP3K14, BTF3L4, DEGS1, ARPIN-AP3S2, RNF41, WNK1, RHOB, RCOR1, CASZ1, NPTN, SNX5, DYNLL2, LBR, CYP2U1, TRPC3, BLCAP, NR3C2, C2orf42, PPTC7, CD46, MRPL32, MAPK1, VAMP1, CCNL1, TGOLN2, ARC, ZNF107, TRIM59, PPP2R5E, XIAP, GFOD1, ZNF711, CDK19, B3GALNT2, WDR45B, CUL5, BTBD7, CAMSAP1, PNRC1, RGL1, ALG2, HNRNPF, MIGA1, TNIP1, B4GALT1, EVI5L, ESYT1, TP53INP1, ZDHHC7, DICER1, SEMA4C, SGK1, TPGS2, ZBTB18, RLIM, SEMA6B, TNFRSF10B, HOMER1, GMEB2, ETV3, KITLG, GPR137B, MFSD6, DBN1, SHCBP1, CLOCK, DDX3X, CSNK1G1, MTX3, ITPR1, TRIM37, PGK1, CNOT6, SUZ12, HABP4, ANGEL2, HIPK3, PRRG4, MOSPD2, RNF44, SLC7A11, GIGYF1, MRPL17, KIF3A, AGO3, KLF13, EFR3A, SMAD5, PHLDA1, JAZF1, CD164, AGO1, ELOVL5, VPS37B, CEP170, ARRDC3, RAB14, NCBP2, GPAM, TES, PSAP, RAB34, HPRT1, RPF2, RAB2B, SIRPB2, USP34, ATMIN, NIPA1, YTHDF1, AFF1, HEG1, ZER1, ATG14, ZNF680, UBE2A, LRIG3, H4C14, ATXN7, WBP4, HNRNPU, MTCL2, DENND6A, TNRC6B, PPP6R1, GPATCH8, SECISBP2L, CC2D1A, TFB1M, NCOA3, EREG, RNF111, TNPO2, PRICKLE2, SOCS3, SGSM3, CCDC80, PXYLP1, ST13, SBF2, AP3S2, SLC9A6, PGM2L1, RAB5B, TMEM106B, NFATC2IP, IER3IP1, TP53, MTRR, ZNF507, EGLN3, SAMD1, OTUD1, FRMD6, TNFAIP3, SLC37A1, CCAR2, MAP7, C11orf96, DDX6, MEF2A, GMFB, ARL6IP1, TMEM117, RAP1A, GIT2, OTUD7B, CHEK2, RNF216, RASSF1, SIVA1, ERCC4, PDE4D, TMEM107, ALKBH6, SERBP1, SIX4, ATP6V1B2, STEAP2, NDUFB2, VAMP3, KLF10, NRBP1, ZNF800, ABHD5, RAP2C, QKI, FBXO8, BTBD10, FN3KRP, SLMAP, STX16, SMYD2, PAFAH1B2, SKIL, PKNOX1, LMLN, GFPT1, SLC9A1, ACTB, BTG1, ZCCHC14, PRKACB, SOCS1, MPRIP, ARFGEF1, PPP1R15B

Column: Table_8.xlsx-hsa-miR-19b-3p-86_Autism_risk_genes
Caption: (Supplementary Materials 7–9), and miR-92a-3p has the most target ASD risk genes (Table 1, **Supplementary Material 8**)  Click here for additional data file
Genes (86): SON, FOXP1, RORA, NR3C2, SLC25A12, CC2D1A, AHDC1, TCF4, HOMER1, PITX1, SMARCA2, NF1, HNRNPU, OCRL, HDAC4, RAPGEF4, KATNAL1, WAC, ZMYM2, PRICKLE2, DIP2A, CAMSAP2, DMXL2, THBS1, SH3KBP1, PCDH10, SGSM3, SYBU, DDX3X, MBD4, ZMYND11, WDR26, PTPRB, LDLR, NFIB, RASSF5, MBOAT7, JARID2, PRKN, CASZ1, NCKAP5, KAT2B, POGZ, EFR3A, SLC9A6, PAFAH1B2, RLIM, MED12L, SATB1, WNK3, SMAD4, ITPR1, NIPA1, BRWD3, SLC6A8, REEP3, PRUNE2, NACC1, CDK19, MECP2, TNRC6B, MBD3, TRIM33, PTEN, CSNK2A1, AGO1, AGO3, ESR1, NFIA, ATXN7, GIGYF1, CAMTA1, UBN2, HNRNPF, YY1, MAPK1, KCNJ2, PTBP2, CSNK1G1, KMT5B, HECW2, ZFYVE26, ACTB, PDE4A, MCC, SNX5

Column: Table_8.xlsx-hsa-miR-223-5p-284_Validated_target_genes_of_hsa-miR-223-5p_in_miRTarbase
Caption: (Supplementary Materials 7–9), and miR-92a-3p has the most target ASD risk genes (Table 1, **Supplementary Material 8**)  Click here for additional data file
Genes (281): TRIM2, HSPA1A, EGF, ID4, CCND1, LRRC31, NECAB1, NELL2, CTSE, USF3, PARD6G, NT5C1B-RDH14, SENP1, ADD2, MX2, RRAGC, SEPTIN7, ACBD5, ARHGEF9, SLC7A11, IL6ST, CFL2, AGO2, PAPSS2, ABI2, ABHD18, OTX1, TAOK1, MXD1, KATNAL1, PLCB1, ADAMTS9, SMTN, BRWD3, IFFO2, TSPAN2, BTN3A3, PLAG1, AR, PMAIP1, STN1, CABP4, FREM2, SLC2A12, TBCK, SPRY4, TSC22D3, GALNT3, NFIC, NCAM2, ZNF551, ZNF655, PLEKHM3, SERINC1, RGS4, PLP1, CD226, RBBP9, ALG1, LATS2, CHORDC1, CCSER2, INSIG2, ZSWIM1, NAA25, MGRN1, TMEM106B, ENTPD5, RUNX1T1, SHH, UGT2B4, EFCAB11, ZHX3, GPBP1L1, PHF7, TECRL, F2RL1, RTL8A, HEPHL1, SLC35E3, SNX2, CDH6, KLF6, DMXL1, SSPN, SATB1, DUSP7, LIFR, TRIM42, ATP7A, ZNF850, E2F8, RARS2, FOXP1, CEP104, LDHAL6A, SHANK3, ZNF529, MYLK3, PLEKHA3, RGS5, EOGT, FBXW7, FAM177A1, GRIN2B, BRI3BP, CSRNP3, RAB11FIP3, RNF115, ZFHX2, WDR3, USP25, OSBPL9, FBXO8, PCDH11Y, EPOR, PCGF3, NT5DC1, EHD3, ARRB1, DCUN1D3, SMIM21, MYO5A, FHL2, MBNL2, GIMAP7, NDFIP2, POPDC1, ADH1B, AIMP1, PPP1CC, ABHD13, PEAK1, CHAF1B, RBM22, ZNF268, UBN2, PACRGL, UGCG, CREBRF, TRIM13, ZNF774, G6PC1, NT5C1B, WDR72, RAB12, PLAAT3, BRCC3, SFT2D3, CNTNAP5, GTF2H1, BMPR1A, C12orf60, STARD8, PPP1R16B, SLITRK4, PURA, ATP2A2, COL19A1, NRF1, APOL6, SEC23IP, ZNF449, FLVCR1, LPP, KCNQ5, TMEM47, ZNF562, KLHL15, SLC35F6, EDA2R, SPATA6, DBT, LHFPL2, CCDC137, XRCC3, KLHL23, CYGB, DYM, CHIC1, HMGB2, CALHM5, CDIN1, DOCK7, IGF1R, SV2B, PFN1, PROX1, IGF1, PCDH10, ASH1L, EPHA5, SOX5, KCNK12, GXYLT2, KAT6A, EPHA1, ADAT2, TRAF5, MAP7D1, THSD7A, HACE1, UBE2E3, RNF152, AMD1, KANSL1L, VENTX, ETV3, H3-3B, PLXDC2, CALML4, RTN4RL1, ENTHD1, MKLN1, ANG, GLRX2, ZNF860, DENND4C, ZDHHC15, VAMP4, HHIP, RSPO1, GLRA2, TSC22D2, ARHGAP42, KIAA1671, INHBA, LYRM7, SIGMAR1, MON1B, USP5, ESCO2, DMAC2L, ZKSCAN4, SMAD9, MLLT3, DMD, BNC2, CYP4F11, PPID, LDLR, FGF14, DGKH, LHFPL5, IRS1, KCNJ3, FOXC1, POT1, ZNF134, MMADHC, MBD6, KCNQ3, TNFAIP8, PDE10A, GLI2, BTBD19, JAKMIP2, CRIM1, GPR173, RTL8C, MSANTD4, PALM2AKAP2, TMTC3, LRP2BP, PLEKHA6, ERMP1, AKT3, ITGA1, LMOD3, NEXMIF, NLGN4X, FNIP1, CYP4V2, ETV6, HNRNPA0, TMEM151B, IGLON5, AMER1, LRTM2, CBX1, ASB11

Column: Table_8.xlsx-hsa-miR-223-5p-30_Autism_risk_genes
Caption: (Supplementary Materials 7–9), and miR-92a-3p has the most target ASD risk genes (Table 1, **Supplementary Material 8**)  Click here for additional data file
Genes (30): KCNQ3, PHF7, ASH1L, ZNF774, AR, LRP2BP, LDLR, UBN2, KAT6A, FOXP1, BRWD3, SATB1, ARHGEF9, NLGN4X, SOX5, DMD, NEXMIF, PLCB1, MYO5A, POT1, SHANK3, PCDH10, IGF1, KATNAL1, FGF14, OTX1, AGO2, TBCK, MBD6, TAOK1

Column: Table_8.xlsx-hsa-miR-27a-3p-429_Validated_target_genes_of_hsa-miR-27a-3p_in_miRTarbase
Caption: (Supplementary Materials 7–9), and miR-92a-3p has the most target ASD risk genes (Table 1, **Supplementary Material 8**)  Click here for additional data file
Genes (427): TARDBP, ZNF106, NUS1, PSAP, OGA, LMNB2, UBE2D1, SP3, RPTOR, ZFP1, UGCG, LIMA1, DYRK3, RXRA, TMEM254, RYBP, TP53, ZNF627, EIF5, ZBTB20, HOXA10, ARL6IP1, ADAMTS5, SLC46A3, CAPN15, DPY19L3, FARSA, NR2F2, NAA50, UBE2G1, TCIM, BMAL1, SERBP1, MET, USP46, TXNIP, DKK2, PGM2L1, CCNT2, NSD1, PNKD, SMAD4, WDCP, RAP1B, SEMA7A, RETREG2, DNAJC27, SLC25A44, RREB1, MMP13, SFRP1, ABCA1, RPS18, IFNG, SFXN4, TTC3, ADD1, GIPC1, PROX2, TMED5, NRAS, SPICE1, NOLC1, ARL4C, RNF152, CPEB4, PDS5B, SZRD1, MYO1F, WDR77, HINT1, TAOK1, GSK3B, RAB14, ELMO1, TRIM23, ZFP36L1, THOC3, DERL1, SLC6A8, HAT1, GNPNAT1, TOR2A, MAPK14, PREX1, USP25, PSPC1, RPS6KA5, ATPAF1, SPATA13, WDTC1, GPATCH11, FIZ1, PDHX, GNG12, BAG2, RABGAP1, LBR, LRATD2, NLN, ITSN2, KLHDC3, AFF4, TXNDC5, HOXC6, CEP55, SUN2, PINK1, HRK, ENDOU, GRWD1, ADGRL1, PAK2, SMAD2, FZD9, PPARG, MKNK2, CDC27, SETD7, TBC1D9, PLA2G2D, MYO9A, AKIRIN1, TMSB10, BNIP3, WASL, PHLPP2, PNRC2, TP53INP1, EZH2, IGF1, ADAR, PEG10, SERP1, TERF2IP, ERC1, SETD1B, FNDC3A, PISD, PIK3CG, GTF2IRD2, GNB5, SOS1, YIPF4, EFHD2, COPZ1, OSBPL10, PFAS, LIN54, HNRNPF, NCBP2, FHL2, MAP1B, ZNF778, ELL2, DYNC2LI1, PRKAA2, KRTAP13-2, NF1, MRPS14, H3-5, PHB1, GRB2, E2F7, NRBP1, MED14, NDUFC2-KCTD14, PAIP2, UBXN11, ATN1, TGFBR1, LRRC61, CTNND1, METTL8, CELF2, HIF1A, LPIN1, MIGA2, AP3D1, APEX1, CAB39L, LONRF1, SRSF1, DAZAP2, ZFP36L2, NLK, ZNF618, BRAT1, KCTD14, TFPI, EIF5A2, MMS22L, ZBTB18, HIPK2, BMPR2, NUP93, AP1G1, SOCS6, NPEPPS, HMGXB4, GLCCI1, NME2, FRYL, ZNF800, NFE2L2, AGPAT3, CPPED1, RO60, SEC24A, PMAIP1, DUSP5, LFNG, GATA3, BTG2, WASHC2C, TIMCC, HOXB3, GSE1, GCSAM, PPIC, TPT1, MKLN1, SMAD5, KMT2A, ZBTB10, TMEM91, ABL2, ZNF175, LDLR, PITHD1, MAP2K4, ATP7B, UBR5, ARL5B, FOXO1, HMGN1, SERTAD3, ACER2, PLAG1, RPL19, CDC50A, PJA2, FOXN2, CD2AP, PLXND1, MANEA, SEC16A, CYP1B1, HOXD11, TMEM68, FBXO46, TIGD2, CRISP2, EGFR, WNK1, ZFX, TMEM167A, TLNRD1, AP3B2, ZFHX3, GATA2, DDI2, DYNLL2, APBB2, SGMS1, CCNK, EN2, RNF182, MRPS27, BMI1, CHEK2, CCNYL1, KMT2C, LAMP2, KMT5B, VPS35, IER3, CYRIB, ID4, LENG1, SLC7A2, TSPYL1, EIF2S2, COASY, APPBP2, SLC16A1, PAX3, GPAM, SNX25, APC, RPP25L, SEMA6A, STAU1, H2AC19, NUP133, NR1D2, LITAF, NEURL1B, YWHAZ, PDIA5, ADORA2B, GYS1, RBBP5, MED13, RGS6, ANKRD40, ABHD17C, HOXC11, FOXJ3, FBXW7, PHC2, SLC7A11, RUNX1, KHSRP, TSEN54, PPIF, HMGCR, SLC6A17, ZNF638, CUL1, CILK1, ITCH, TRUB2, LIFR, ZFP36, TRIM27, THRB, MIER3, ZNF460, CDH6, ALG9, TP53INP2, SPIB, H2AC18, CEP162, ECT2, KRAS, CFDP1, SLC26A2, FOXP4, OLR1, RMND5A, DCAF7, RARA, WDFY1, NUDT21, RGPD4, LPCAT1, CARM1, RNF38, PIGO, KMT2D, ALDOA, MED30, NUFIP2, SLC25A25, DIPK1A, TNPO1, HLA-DRA, RESF1, RPS24, TMEM170B, NECAP1, INO80D, VPS26B, CELF1, OTUD4, MACC1, SUCO, WNT9B, SFXN1, SIGLEC1, H3-3B, ZBTB37, BUB3, TGFBR3, SP1, SPRY2, MBTD1, PDK1, SEMA6D, FCHSD2, CAB39, CCND1, MYT1, MYO1C, MPRIP, ALDH9A1, KCTD12, IMPA1, MRC1, DCUN1D4, AMOTL2, TIAL1, TOMM40L, FSTL1, LYSMD3, CSRP2, PLAGL2, PRR14L, SNRNP27, PKNOX1, C2CD2L, TMBIM6, JMY, DPYD, FAM217B, TOPBP1, RIMOC1, C6orf120, RNF139, CCNL2, CNN3, TIMM10, ZNF148, YAP1, GPT2, SP4, SNCG, ATP5MC3, SGPL1, TMTC3, WEE1, FEM1B, BEX3, TGOLN2, ZNF384

Column: Table_8.xlsx-hsa-miR-27a-3p-31_Autism_risk_genes_in_blood_and_immune_cell
Caption: (Supplementary Materials 7–9), and miR-92a-3p has the most target ASD risk genes (Table 1, **Supplementary Material 8**)  Click here for additional data file
Genes (31): PIK3CG, LDLR, SLC6A8, HNRNPF, IFNG, MET, NUP133, AFF4, HMGN1, TRIM23, KMT2A, RNF38, IGF1, ZBTB20, KMT2C, SETD1B, PHB1, NF1, DPYD, UBR5, GSK3B, TAOK1, PAK2, CCNK, CPEB4, PREX1, SMAD4, APC, MED13, NSD1, KMT5B

Column: Table_8.xlsx-hsa-miR-328-3p-132_Validated_target_genes_of_hsa-miR-328-3p_in_miRTarbase
Caption: (Supplementary Materials 7–9), and miR-92a-3p has the most target ASD risk genes (Table 1, **Supplementary Material 8**)  Click here for additional data file
Genes (132): SMC1A, HNRNPL, ANGEL1, ALDH1B1, EWSR1, H4C15, SYNE3, FAM193B, RALGAPB, SCAMP2, BCOR, KCNH2, HMGB1, NDUFA1, RPL5, COPS6, CBX4, VWA5A, MAP4, SFRP1, GMEB2, BSG, DDX56, TRIM67, DCDC2, ATRAID, UGCG, SERBP1, MRFAP1, GDI2, AGO1, KATNB1, SZRD1, UBTF, TCERG1, TMEM132B, SPEN, PTPRJ, TMOD3, ORMDL1, OTUD5, MKI67, MTFP1, BACE1, RCBTB1, IVNS1ABP, GTPBP2, STT3A, NSUN7, FKBP4, ADNP, ABT1, RPS9, GMPPB, SLC7A1, C6orf47, SCD, RRP12, SLC25A44, NUP214, ABCG2, RPL36A, VPS28, NDUFV3, POLR3G, CEP164, EHHADH, BTG3, APP, PKM, CDC42EP1, SNX12, UBE2O, CLXN, ETV3, EZR, TOMM40, KCNK6, HSDL2, ZC3H12D, YWHAQ, IRAK1, LPCAT3, ARHGEF25, HNRNPF, MMP16, RAB43, SMARCE1, ZBTB46, POLR2I, GCN1, TYW3, H2AX, UNK, COPS3, MED18, RPS2, H4C4, SLC25A40, TAPBP, SPINT3, RNASEH2B, MED13L, SLX4, DNAJA3, SNAPIN, FKBP5, CD44, H2AC11, VPS53, SKA1, POM121, INKA2, BTBD10, RAD51, PIKFYVE, HIF1AN, AEBP2, ARHGEF2, FGF3, HNRNPK, BAZ2A, DIAPH1, MT-ND6, HSPA1B, DYNLL1, LENG9, PLCE1, ADGRL1, CBX6, TMEM33, ARL6IP1

Column: Table_8.xlsx-hsa-miR-328-3p-11_Autism_risk_genes
Caption: (Supplementary Materials 7–9), and miR-92a-3p has the most target ASD risk genes (Table 1, **Supplementary Material 8**)  Click here for additional data file
Genes (11): CD44, HNRNPK, AGO1, RALGAPB, SMC1A, ADNP, MED13L, SPEN, HNRNPF, APP, RAB43

Column: Table_8.xlsx-hsa-miR-34c-5p-175_Validated_target_genes_of_hsa-miR-34c-5p_in_miRTarbase
Caption: (Supplementary Materials 7–9), and miR-92a-3p has the most target ASD risk genes (Table 1, **Supplementary Material 8**)  Click here for additional data file
Genes (170): GAS1, PLA2G2D, NOTCH1, RTL8A, NEUROD2, SPAM1, TGFBR2, DNAAF3, BAZ2A, IL6R, IFNLR1, SSX5, ITGB3, POTED, PDGFRA, GXYLT2, DDX19B, VEZT, RAB11FIP4, PODXL, UBL4A, GABBR2, SATB2, GRM7, SEC61A1, GALNT7, DGAT2L6, ZNF614, GPR156, TM9SF3, HSPA13, VCF1, SHMT1, BCL2, ZDHHC16, BCL2L13, CDK6, SNCA, FKBP8, FICD, GIT1, BMP3, CBX3, SAR1A, RUNX2, EFNB1, MLLT1, NANOG, MYC, FOSL1, CCNE2, RALY, HSP90AA1, PEG10, TMEM167A, SNAI1, NUDT3, CCL22, RWDD2A, SLC35G2, MYB, GIGYF1, MRNIP, CYTH3, RDH11, ATXN1L, PDXK, EVI5L, HIRIP3, UBXN2B, UST, ANKS1A, SESN2, ULBP2, COPZ1, HNF4A, YY1, TPCN2, TGIF2, NOTCH4, SSBP2, UNG, COA8, RGP1, CDKN1B, HOXA13, IER5, RARG, MAST3, MYCN, TJP1, CAV1, GABRA3, PTPRJ, TSN, DCTN5, ADGRG3, HSPA1B, CNOT4, CDK4, MAPT, CPEB3, MAP2K1, RRAGD, AXL, SMAD4, SKI, POLL, MET, PABPC1, ZNF623, PGAP4, VPS37D, ARHGAP1, KMT2D, TXNIP, ZMYM4, PPP1R11, DYRK3, AASDHPPT, KLHDC10, MIGA1, LNPK, MDM4, SRSF2, PHF19, FOXN3, SHANK3, CLIC5, ZAP70, MFSD8, ATP6V1E1, SLC4A2, MBD6, BMF, ZNF551, JARID2, ITPR1, C18orf32, MAZ, E2F3, VPS37B, MOAP1, CCND1, FZR1, SYNGR2, DDA1, MAP4, NFE2L1, MUC2, EDEM3, ZNF644, KBTBD6, CDH1, MKNK2, MCFD2, CRABP2, LDHA, TRPV2, SHOC2, MKLN1, VASN, CTIF, PDGFRB, ITGA11, SOX2, PAPLN, SF3B3, VAV3, GMFB

Column: Table_8.xlsx-hsa-miR-34c-5p-18_Autism_risk_genes
Caption: (Supplementary Materials 7–9), and miR-92a-3p has the most target ASD risk genes (Table 1, **Supplementary Material 8**)  Click here for additional data file
Genes (18): GRM7, BCL2, LNPK, DCTN5, CDKN1B, SKI, ITGB3, SMAD4, GIGYF1, YY1, TSN, SHANK3, JARID2, MAPT, MET, MBD6, ITPR1, SATB2

Column: Table_8.xlsx-hsa-miR-423-5p-343_Validated_target_genes_of_hsa-miR-423-5p_in_miRTarbase
Caption: (Supplementary Materials 7–9), and miR-92a-3p has the most target ASD risk genes (Table 1, **Supplementary Material 8**)  Click here for additional data file
Genes (341): NSD1, RTL8C, TRIM41, PGAM4, OLR1, BANP, ARHGAP32, GTPBP1, UST, RC3H1, ABCC5, CSDE1, B4GALNT4, FOXK1, YWHAZ, TAB2, BCLAF1, RPL10, PTMA, RCE1, MT-CO1, CAPN15, MYG1, GDE1, TSLIG3A, WFIKKN2, SLC39A11, KIF1A, EVI5L, H2BC12, SLC48A1, NOLC1, SALL1, MIDN, U2AF2, GJB1, MED28, PMPCA, KMT2B, PCP4L1, NFKB2, SRSF11, FAAH, ARL8A, ARID5B, PPP1R11, MCM7, CCNI, PRPF38B, ARRB2, RPS6KL1, NHERF1, TTLL12, ANKRD52, TSPYL6, GDF11, KCNK3, ZNF787, EPB41, FAM3A, PNRC1, AP3M1, LIMS2, H1-4, APEX1, MLN, RNF139, PSMD6, DDX54, MCM5, SELENON, SEC22C, LARP1, ANKRD42, RIN3, FHOD1, SOX12, NFASC, DDX21, NECTIN1, ASCL2, ATP2B4, MKNK2, HOXA7, AKAP13, KDM6B, ABL1, MTA1, MAP3K9, BAK1, NACC1, EIF5AL1, KLHL38, BARHL1, POLL, NDE1, ZMAT5, SRM, UNK, PTTG1, PKM, USP6, SACK1H, RPS6KA4, WDR45B, PBX2, WBP2, AP2S1, MIER2, ZFP36L1, EFHD2, MMP17, NMD3, RPL18A, MYBL2, SPRY4, GLUL, PLCB1, PRRC2A, RAD18, SNX8, MLF2, MFGE8, PAX2, PHACTR4, SBK1, NDRG1, ARHGEF2, PPARGC1B, SPNS1, NAV1, PAK1, PRRC2B, TLR5, KCTD15, ZNF609, NPTXR, FKBP4, ERRFI1, SYNGR1, MUL1, CBX8, GPAT4, ULK1, TDRKH, MINK1, TPST2, NECAP1, SEPTIN9, NEDD4L, STAT5B, RPS9, TMBIM6, SPEF1, ATG9A, NANOS1, REEP3, MICALL1, RPL7L1, AAR2, PSMD11, E2F3, CLCN7, FAM110B, KIF3B, CTDNEP1, H2BC18, URM1, AHDC1, SYNGR2, NME2, BICDL1, TXNIP, CASZ1, GPRIN1, STRIP2, NUTM1, PLXND1, COPZ1, ARPC1A, PPIA, MTCH2, SAR1B, CSTB, EIF1, GGA3, KMT5A, PEA15, EPN1, NCS1, EPM2AIP1, TLNRD1, CBX6, IGDCC4, MRPL34, ASPH, CHD8, LASP1, ILRUN, REPS1, TSPYL1, STRN4, NIBAN2, ENTREP3, SPATA2, PCBP1, EN1, TMEM11, RBPJL, LMNB2, H1-2, MT-ATP6, PA2G4, HDGF, ATN1, GTF2F1, SHANK3, NFIX, KMT2A, MEX3A, PFKFB3, MNT, ARL6IP1, CREB1, RPS2, RPL23A, TACR3, PGAM1, ATP6V1E1, MAPK8IP3, BCCIP, YARS1, ZYX, SLITRK5, NPLOC4, ZBTB46, NKX6-2, APOBEC3C, ARK2C, GNG12, RGPD2, PRMT2IP, ARHGDIA, ITPRIPL2, DAG1, HES4, ANKRD13B, COQ6, DIP2A, SLC7A2, HLA-DOA, POLR3H, CCND2, NOS1AP, SP1, SQSTM1, NID1, DLX5, RRM2, PPIB, MDM4, H2BC21, TUBB, BRSK1, TAGLN, PNMA8B, TPGS2, CCDC106, ZBTB34, SRP54, CHTF8, UBFD1, GAPDH, HIPK2, YWHAE, TMUB1, ATP5F1B, SEPTIN8, NF2, PLAGL2, CDK15, UBE2L3, PPIAL4G, ZNF655, SLC6A6, DRAP1, SF3B3, TIMP3, SLC5A6, CD81, RPS10, ADISSP, ADAMTS14, MSANTD3, PDPK1, UBE2D3, MCRIP1, RUNX1, CEACAM6, RABAC1, DDX24, AJAP1, KCTD2, CDKN2A, TEX2, VAC14, WASF2, MTMR3, NCEH1, TMEM127, SLC2A5, RPS15A, COPS7A, AK2, ACTG1, SCAMP2, STIM1, GRID1, CLSTN1, TRAF7, CCNF, CLSPN, TMEM184B, RNF187, ALDOC, PABPC1, WIPF2, LRCH4, CEBPB, SHMT1, MTRF1L, ZNF805, MYC, TRIM28, C22orf39, HNRNPUL1, CALM3, PDP2, TFF1, ADIRF, MT-ND5

Column: Table_8.xlsx-hsa-miR-423-5p-27_Autism_risk_genes
Caption: (Supplementary Materials 7–9), and miR-92a-3p has the most target ASD risk genes (Table 1, **Supplementary Material 8**)  Click here for additional data file
Genes (27): KIF1A, KMT2A, SRSF11, PLCB1, SHANK3, BICDL1, RPL10, CASZ1, ARHGAP32, NACC1, SLC39A11, NOS1AP, GRID1, DIP2A, KDM6B, PAK1, TRAF7, AP2S1, SLITRK5, CSDE1, MNT, REEP3, NSD1, NFIX, CHD8, YWHAE, AHDC1

Column: Table_8.xlsx-hsa-miR-451a-31_Validated_target_genes_of_hsa-miR-451a_in_miRTarbase; Table_7.xlsx-hsa-miR-451a-31_Validated_target_genes_of_hsa-miR-451a_in_miRTarbase
Caption: (Supplementary Materials 7–9), and miR-92a-3p has the most target ASD risk genes (Table 1, **Supplementary Material 8**)  Click here for additional data file
Genes (31): AKT1, ADAM10, MYC, OSR1, ABCB1, ROR2, CDKN2D, MAPK1, RAB14, MAP3K1, ARPP19, CAB39, MMP9, ZDHHC14, TSC1, IL6R, TMED7, UBE2H, MIF, IL6, PKD1, OXTR, SZRD1, FRZB, CUX2, IKBKB, BCL2, RAB5A, MMP2, CPNE3, DCBLD2

Column: Table_8.xlsx-hsa-miR-451a-5_Autism_risk_genes
Caption: (Supplementary Materials 7–9), and miR-92a-3p has the most target ASD risk genes (Table 1, **Supplementary Material 8**)  Click here for additional data file
Genes (5): BCL2, MAPK1, TSC1, IL6, UBE2H

Column: Table_8.xlsx-hsa-miR-486-3p-202_Validated_target_gene_of_hsa-miR-486-3p_in_miRTarbase
Caption: (Supplementary Materials 7–9), and miR-92a-3p has the most target ASD risk genes (Table 1, **Supplementary Material 8**)  Click here for additional data file
Genes (199): ZC3HAV1L, TUBB2A, RNF187, CCDC106, PKD1, B4GALNT4, STRN4, NDRG3, GFER, FXR2, MRNIP, TXNDC16, SLC25A22, HMGA1, SPATA2, ELOVL5, NAV1, KRT80, OGT, TAGLN, RAF1, JMJD4, CC2D1B, MFGE8, ZNF787, TUBB, CDC42EP4, GPRC5C, OTUD4, ADIRF, CRCP, BCL7A, EIF5AL1, LGSN, POFUT2, LUZP1, CHD3, POLR2F, EPHA2, MNT, ZMAT5, FASN, FAM167B, BAZ2A, KRT8, HS6ST3, CAPN15, EMP1, GDE1, PIN1, CALR, TUBB8, POLL, MACROD2, CIAPIN1, ALPI, KDM6B, DNAJC6, KMT2D, CRIPT, BCL3, SFN, SBK1, WAC, SYK, ATP6AP1, NSD1, SYTL3, AP1G1, MYH9, TMCC1, CDKN1A, IER5, CAD, U2AF2, CTDNEP1, ELFN2, PTGES, ENG, SRCIN1, SC5D, ADISSP, NCS1, REXO1, COPZ1, HCN2, EIF2S3, UBL5, SYNDIG1L, GPR107, CAMK2A, CASKIN1, REPIN1, FZD7, SHMT1, PGAM1, RALY, DAZAP2, CTSA, MBD4, NR6A1, LASP1, CD276, NFIC, AHDC1, PHF12, ARHGAP18, MAFK, CASZ1, NPTXR, SYNGR1, CACNA2D2, NACC2, STIP1, HNRNPUL1, OLFML2A, AGAP1, TNRC6B, ERBB2, MBD6, ATP6V1E1, CYTH2, MAP4, RFWD3, SPRED1, SLC4A2, ITGB3, WNT16, HECTD3, NTN1, COL18A1, RXRA, MDM4, CFL1, PRKCD, TXLNA, PAX2, POU3F1, IP6K1, ATXN7L3B, RNF41, ZNF616, SREBF2, IFITM3, SCARF2, CALM3, UBB, SLC29A1, MTA1, TMPRSS5, NAA30, WDR73, UST, DLGAP4, CST9, SIK1, PEA15, KLHL38, SZRD1, LY6E, ECM1, MED28, THY1, IL31RA, PLXNA4, MAF, MTMR12, AMH, SKI, SH3PXD2A, ZFHX3, RPL18A, MYADM, PPP1R14A, RPL10, MTHFSD, BRSK2, MKNK2, NID1, TANGO2, PTPRF, SACK1A, CEBPB, CRABP2, PTMS, NACC1, DDX39B, ATXN7L3, PRAG1, ARL4C, UNC119B, ZC3H7B, HIVEP3, MRPL34, TIMM50, PGAM4, SLC25A34, BCL11A, MEN1

Column: Table_8.xlsx-hsa-miR-486-3p-27_Autism_risk_genes
Caption: (Supplementary Materials 7–9), and miR-92a-3p has the most target ASD risk genes (Table 1, **Supplementary Material 8**)  Click here for additional data file
Genes (27): AHDC1, PHF12, SKI, MBD4, TNRC6B, OGT, MBD6, NSD1, CASZ1, SIK1, CHD3, MACROD2, HIVEP3, BCL11A, DLGAP4, AGAP1, KDM6B, BRSK2, MYH9, MNT, RPL10, NACC1, WAC, ITGB3, PLXNA4, CD276, CAMK2A

Column: Table_8.xlsx-hsa-miR-663a-144_Validated_target_gene_of_hsa-miR-663a_in_miRTarbase
Caption: (Supplementary Materials 7–9), and miR-92a-3p has the most target ASD risk genes (Table 1, **Supplementary Material 8**)  Click here for additional data file
Genes (143): AFG1L, HRNR, SCAMP4, RAB11B, TOMM40, NEUROD2, NKX2-5, SLC7A5, KLLN, PBX2, RPL28, KHSRP, MYADM, STMN3, MYL9, PACSIN1, PRSS22, NKRF, PIK3CD, CTDNEP1, PGAP1, SLC10A7, MTSS2, EEF1A2, GNAI2, CENPO, THSD4, GMDS, ABL1, VAV3, GIGYF1, CDKN1A, ZNF516, DPF1, TGFB1, VPS18, HRAS, SKI, MAFK, LHFPL3, SEMA3F, ARHGAP31, CTTN, TRIM59, DHTKD1, HSPG2, ASB6, C10orf95, TCEAL1, GATAD2A, GRB2, ANKRD52, OTUB1, PEX26, PRX, POU3F1, NAV2, PDZD4, NACC1, SIPA1, ZNF154, FXN, SPRING1, AP5Z1, ARL8A, TACC3, SDF4, CLCN7, GPR20, POFUT2, JUND, SACK1H, CALR, PTCHD1, VPS8, SFN, CDK1, CSK, ZNF556, PCGF3, FOSB, TOR4A, SLC2A4RG, ARHGAP39, MICAL2, VASP, THBS2, PSMG1, HEXA, PDRG1, UNK, ZCCHC3, PTGR2, SBK1, DUSP14, CEBPB, FSCN1, POGLUT3, CDH7, SIGLEC12, BARHL1, ZNF385A, NPW, ARHGDIA, WBP2, ATL2, KLF4, UNC13A, JUNB, NRGN, SYNGR1, SBF1, MNT, SRCIN1, AKT1S1, RESF1, XPO6, ZNF451, TP53, ZNF787, PLOD3, H2AX, VGF, PCSK4, EVI5L, MRPL44, SLC47A1, SPRY4, SLC1A2, RTN4R, JADE2, DDI2, APC, IDE, CYTH2, HOXB8, INO80E, MARVELD1, RGS5, RHOB, PIAS4, PDE4C, CXCR4
